Source: Rummagene, which extracts columns of genes from supplementary tables. Genes are given as human symbols even where the study used another organism, and not in the table's order.

Genes (15): PPP1R12C, MTA2, GATAD2A, HDAC1, RBBP4, MTA1, CHD4, KDM1A, RBBP7, MBD2, MTA3, GATAD2B, MBD3, CHD3, HDAC2
Column: elife-54993-supp1.docx-0-Target
Caption: See **Supplementary file 1**  Sequence of guide RNAs used for the NuRD-centered CRISPR screen and donor DNA sequences used in the CRISPR/Cas9-mediated Flag knockins

Genes (102): TOP2A, GATAD2A, PNN, H1-0, ADNP, SPEN, ZFHX4, SAP18, ISY1, CHD5, CRNKL1, BRD2, NUMA1, ZFHX3, H4C1, MBD3, TCF20, RSL1D1, MACROH2A2, DHX8, SUPT16H, KMT2A, TOP1, SMARCC1, ZC3H18, DKC1, SSRP1, H3-5, NOP56, TSHZ3, SNW1, MTA3, ZMYND8, MBD2, ZMYM2, SMARCA1, CBX5, AQR, HDGFL2, RBBP6, ZMYM3, EHMT1, GATAD2B, ZCCHC8, MKI67, BCL11B, HDAC2, ZNF687, NOP58, CDK2AP1, ZNF592, CHD4, PHF14, SRRT, H2AC11, PROX1, EHMT2, TOP1MT, DDX21, SMARCA2, BRD3, H2AC21, DDX24, ZMYM4, POGZ, MTA1, DDX50, TOP2B, TRAPPC8, CHAMP1, BAZ2A, ZNF462, ZNF644, H3C1, SRRM1, NOLC1, ADNP2, MTA2, UBTF, SMARCA4, TAF6, SALL3, WIZ, FBL, RAI1, ACIN1, CWC22, TCOF1, BCL11A, HDAC1, CHD3, BRD4, SMARCA5, BAZ1B, MACROH2A1, GPATCH8, CXCR3, TRIP12, PBRM1, DPYSL5, ZNF512B, RSF1
Column: elife-54993-fig2-data1.xlsx-Fig_2B-Unnamed_1
Caption: observed that 59% of our putative interactors have also been detected in previous publications (**Figure 2—source data 1**)  List of CHD4 candidate interactors

Genes (1982): ZFPM2, PIGV, CHRNA9, SPATA18, ZZZ3, OLFML2B, CORO1C, NENF, PLAT, IFFO1, SPOCK2, BAIAP2L1, DHRS12, AMOTL1, ATF7IP, DPYD, MYPN, FRY, OTOL1, ATP5PO, MAST4, LINGO3, XKR9, TMTC1, SPTBN1, NRROS, IGLL5, SPATA31D1, DOCK10, EPHA5, ASTN2, TRIM33, SHB, SOX14, TRIT1, ABCA4, SERPINE3, COL4A1, EGFL6, ANK2, NES, DBF4B, NPS, NFASC, TXLNB, PLIN3, PPM1H, SHROOM4, CAMK2B, CACNB2, SLC29A3, PVR, SEMA3E, CCN4, OLFM1, ITPKB, CDH5, TRIM16, P3H2, RSPH14, ELN, RARA, LMBRD1, ELAPOR2, BCL2L11, SERTM1, PODXL, PITX2, MPRIP, PPP2R3A, TRIM45, CENPO, GRM1, VCAM1, MARCKS, SETBP1, NTSR1, RTL10, BMP3, NKX2-5, MIS18A, WDR38, ACKR3, LGALS9, SLC29A2, LYSMD4, MUSK, VGLL3, DZIP1L, FBLN1, EPOP, SDK1, HAAO, SMAD9, MED21, CDH20, IHH, DKK3, VWA5A, SYN3, STC2, SH2B2, LMX1A, CNBD2, LDHD, ARK2C, NEUROD4, FRRS1, ASPHD2, TOP1, EFNA5, NFATC2, TP63, TPBG, SCARB1, ANKS6, CYB561D1, NXPH1, TFF3, SLC22A4, TEX51, CLINT1, ZNF436, TLX3, MLYCD, GRAMD1B, MGLL, CADM2, UTP11, SMIM23, AUTS2, CYB5B, FAM133B, CALM2, GUCA2B, PLAGL1, NT5DC3, LAMC2, SH3GLB2, OMG, CDCA7, PROX1, CLEC14A, DARS1, DCLK1, BRINP1, GXYLT2, RUNX1, FGF8, TLE4, SERINC2, SSTR4, COBL, INSYN2A, PCDH15, SGPP2, ZNF365, CASZ1, JMJD1C, CDH12, ETNPPL, SAMD4A, RRAS2, IFFO2, ACTRT1, PLXND1, GPR61, SIM1, SVIL, SPATS2L, NUP93, STK32B, STXBP6, KLHL29, MXD3, CCDC3, PRNP, MTUS2, BOC, AEBP2, TRDMT1, RNASE12, VSIR, HAVCR2, PTPRG, LURAP1L, SLC44A3, ZNF644, ARHGAP12, CRISPLD2, TMEM131, SLC25A51, KRT40, ADAMTS14, EYA4, TNFAIP3, TNFRSF19, CCDC190, LMCD1, HMCN2, IFNAR1, MYO3B, NBPF1, FSCN1, SNX29, FAM217B, PRELID3A, DCAKD, NFATC4, ALK, SLC46A3, SYNE2, GJD4, FNDC5, EBF1, TBC1D2B, PON1, MAP3K2, IST1, GAPVD1, ENTPD4, SH3BGR, DLG5, NECTIN1, ADAMTS1, MPP2, OXTR, HMGA2, PID1, EMX2, GATA5, SIDT2, NCKAP5L, ZNF800, KLHL6, FGD4, SREBF1, ZMYND8, LMX1B, STK33, NUFIP1, ATG7, CLDN14, SERINC5, KRT36, FRMD4A, OR51E2, GPC6, CD180, SLC25A26, TRIM62, WNT11, ENDOV, EPHA4, OLFML2A, PLD1, CRX, STC1, MBNL2, CCNA1, SELENON, OLIG2, LRRTM3, CLDN23, ZNF57, CPA2, RBPJ, FMO3, PCDH7, LAPTM5, SUCLG2, SLC2A9, WASF3, IGF1R, CSRP2, CDH19, TTLL3, BLCAP, SH3GLB1, CELA2B, ZNF488, TJAP1, SOWAHB, CDK5RAP3, BSDC1, EBLN2, ERI3, LRRN1, SIX2, GRM3, PTGFRN, COL16A1, ATRN, SYNPO2L, LAMC3, KRAS, PCSK7, CP, JOSD2, PKHD1, DIS3L, AFP, GRIA3, FAM124B, STAT3, COASY, BOD1, NFKB2, KCNV2, NRIP1, LPIN1, ADGRL2, RFXAP, ACVR1C, KCTD19, SCD5, ZSWIM6, SPATA31C2, ANKS1B, C11orf91, LZTS1, CD101, TLE6, SLC6A6, MGAT1, ARHGAP18, TBC1D1, PRKCE, BCAR3, MME, GRIN2B, TDRP, MSX2, SHANK2, FBXO10, RSPH1, TNIK, FGF12, TANC1, ARHGEF28, CYB5R1, COLGALT2, MC4R, BCDIN3D, CRIPT, CADPS, SAXO1, CWC22, BRD4, CCDC97, TNNI2, LINGO1, NUDT11, CTCFL, RASGRP1, ALDH1B1, RNF150, B3GALT5, GDPD4, ZNF81, STEAP4, LHX4, TLR10, NCOA6, TMEM11, KSR1, NOP56, MOGAT1, HTATIP2, SSPN, HOMER1, RBM20, SPOCK3, CLEC11A, NME8, MADD, FAM171A2, PDK4, KLF5, ARHGEF19, PCSK2, MAP1LC3C, ZNF555, VGLL4, EHD4, MRTFA, BCL11A, C22orf31, TM7SF3, TTC39C, DDR2, IL33R, RTP1, ANTXR1, SEMA3A, NBR1, TRMT5, LSM12, CDK6, SHISA2, DUSP1, RAD51B, COL21A1, SLC35F3, R3HCC1, KRT80, LHFPL2, ARHGAP31, NCOA1, RPL39L, SCAF11, IGFBPL1, SYNPO, RERGL, CALCR, PLA2G4D, TMCO4, ASAP2, WDR1, ANKH, CHST9, RAB8B, ARHGAP23, PLEKHS1, FOXP2, DOCK9, SRF, ADPRHL1, BHLHE40, ATP2C2, FAM13C, TOM1, ZNF366, CSRNP2, KCNIP2, PHLDB2, SSBP2, YWHAG, ENTREP1, GDAP2, TMEM275, LOC728392, SPAG17, SORBS1, SCARA5, RUSC2, TCF12, WNT2B, ANXA5, JPH2, LPA, ENOPH1, CRTAM, ITPR1, SPTSSA, SLC9A9, TGOLN2, DPYSL3, CLIP4, IQSEC1, MYMX, NAGLU, SRPK2, SLC6A1, MYO1E, CPA1, ITSN2, PDCD2L, SULF1, ZC3H12C, AQP9, MSGN1, HRH2, TEX14, CHD6, CCNO, INPP4A, NUAK1, CDH13, PGPEP1L, LMF1, MEX3B, BMPR2, CRCP, GADD45A, SYTL2, ADGRF5, TNFAIP8, CBFA2T3, CYBRD1, ZNF668, ANKRD33B, MCHR2, IGF1, AR, NT5M, GPHN, DDX27, PIEZO2, GIT2, BRCA2, ZNF714, VWDE, TTC23, HABP2, MED13L, ADCY7, PLB1, ASB4, SLC25A37, PARM1, AMBP, PLA2G4E, USP1, LDLRAD3, TYW5, DST, EPHB1, DYRK1A, AKIP1, CGNL1, AHRR, CREB5, OVCH1, PKD1L2, RFTN1, STK24, FANCC, LAMA4, HSD3B1, NAV1, GLI2, DNMT3B, MAPRE2, PDHA2, THSD7B, ZNF75D, RELL1, SNTG1, PHF14, SYPL1, TMX3, TRIM32, ITGA6, KIAA1217, JAK1, SUSD2, MSANTD3, CPB1, CMTM4, ANKK1, PTCD2, SORCS1, CASQ2, RHOQ, ERCC6L2, SLC22A11, FBXW10B, USP36, PIP5K1C, MRPS28, FCRLA, THBS1, SYNE3, BRF1, FBXO7, LHX2, PLA2G12B, FOXO1, PRR23E, GPR3, C10orf71, THUMPD2, ATP8A2, DMD, CIROZ, MRAS, CAV3, TMEM38B, SKOR1, NOS1, AZIN2, WNT10A, RGS17, FAM135B, KRTAP2-4, GRHPR, DRD5, THPO, DBX1, TANK, INHBB, CELA2A, HS1BP3, FGF9, AKAP12, TGM2, ADGRL4, ELMO1, COBLL1, CORO7, CCDC34, TNNT2, MYEOV, LRRC61, ALOX5AP, PKNOX2, TNC, MCTP2, PKP1, STAG1, RBFOX1, ANTXR2, ITGB6, C20orf141, GPR12, TCF7L2, PITPNM3, MRAP2, MN1, MET, PADI3, AHCY, SLC2A12, IL21R, TSHZ3, GUCA2A, COL15A1, PTK2, ANXA10, MRPL33, ABL1, KCTD6, NAA20, DBNDD1, FAAH2, TSPAN12, PRDM12, OCLN, LRIG3, CBLN2, SLC31A2, ARRDC2, AQR, ARHGEF2, SP3, NCK2, UCHL1, SGCD, APP, MDFIC, ANKRD1, PDRG1, GBF1, PMAIP1, TMPRSS7, ZMAT4, MSC, RGMB, PTPRF, SFMBT2, SLC47A2, WSCD1, PTPRD, CDON, ME3, PARD3B, PHLDA1, HSPG2, ASAP1, THBD, FBXW4, KCNS3, NRG1, ANG, HPCAL1, NKX6-2, MANSC1, POLR3A, LRP1B, SRC, PTGIS, CNTN4, IGSF21, SOHLH2, PPL, CAMK1G, ANKRD30A, TACSTD2, PPFIBP2, BAGE3, TNNI1, TMEM74, HSBP1, DICER1, TMEM130, BHLHE23, BATF3, ZNF778, VDR, PXDN, ANAPC4, DRGX, KRR1, CNTN5, POLR2M, TMEM260, IGFBP4, ZNF750, CXCL3, OPRD1, GABRR1, ECRG4, RCSD1, RIN2, PARP4, ANGPTL2, INSM1, CHRNB3, SKP2, ZFAT, IFNAR2, ABCG1, ZNF334, SPMIP3, DAGLA, SLC6A9, ATF3, ARHGEF37, LRRC3B, SETMAR, HPD, ARHGAP15, OSBPL3, ELK3, DHFR, WDFY2, FAM163A, DLD, INPP4B, IER5, EGFL7, ANKRD50, NEURL2, HSD17B12, SELENOP, CTSL, CHD2, PAFAH2, PSAPL1, CSNK1E, CDK17, SPP2, NKAIN1, TUT7, VSTM4, MYO7A, MAN2A1, LIPC, RASGEF1B, SPACA1, KDM3A, RAD18, STK10, MEGF8, CPM, PGLS, MYZAP, OPALIN, ASCC3, CACNA1I, PRRC1, NCAM1, GSE1, IWS1, SPATA16, ARFGEF2, SH3PXD2B, NHLRC3, LRRC14B, SC5D, KCNMA1, CDK14, ZNF521, MB21D2, ZNF621, ST6GAL1, FAM193B, SYNM, COL14A1, CCDC180, KIRREL3, CBLN1, POC1B-GALNT4, FAM174B, SEMA3C, ANKRD55, C1QTNF2, MTSS2, BTG2, UBE2E1, SERPINB9, KDM4B, GOLGA6L7, ATP13A5, TLN2, GNA14, RBMS3, TLR4, GGA2, MLH3, TLCD4, DCDC2C, ACTBL2, COX18, MFSD2A, SPAG8, RNF112, SEL1L3, NTN4, KLHL26, CYP27C1, PKDCC, NPAS3, ARID1A, KIF13B, OR9Q1, KCNB1, C6orf118, COL19A1, HDAC2, RIN3, CDH1, GRIP1, TSPAN18, TRIM44, RIPOR2, CLMN, SPATA13, UBAC1, TRMT10B, NKAIN3, CCR7, NRCAM, MCFD2, JCAD, ZCCHC2, MCC, MPC1, GABRR2, UBTD1, SYNPR, NEK10, ACTC1, ATP2A2, SNRPC, CCDC174, SACK1B, PYGB, DNAJC7, GRHL2, C1QTNF1, ISCU, FLT1, PIM1, ITPRIPL2, KLF9, RNF24, RAP1GAP, MXRA7, NCAPH, MYLK3, CPNE9, ADAMTS9, ARRDC4, LIMD1, CDRT4, GNA12, RUBCNL, ZNF32, PPP1R3C, UGT2A2, VSTM2L, RNF152, APBB2, OR6M1, P2RY1, CTNND1, CHSY1, LRRC4C, QTMAN, SYNDIG1, ATP8B4, EPHA8, RGMA, MCHR1, TEKT3, HM13, NELL1, COPS4, ANXA2, MITF, MYLK2, PPP1R3B, HEXIM1, CDC42EP2, IYD, PLPPR1, BCL10, NR6A1, EPS8L3, PALLD, PLCE1, TRAPPC12, ZFP36L1, ATXN7L1, ANK1, RPUSD3, SPART, PPP6R3, BTAF1, GALR1, GALC, CAVIN2, ADAMTS15, MUSTN1, NOG, NCOR2, GAD1, P4HA2, ADORA2A, INPPL1, TMEM167B, TMCC1, CCIN, VWA3B, CRACR2A, NPY4R, FHL2, A2M, ATOH8, MAF, TNFSF4, SPARC, PHLPP1, NCKAP5, MGST2, HEYL, TACC2, THBS2, CACUL1, ERBB4, ACSM6, CEP152, RIOK2, ASIC2, UBP1, TSPAN9, IDNK, POPDC3, NSMAF, ELOVL3, SLC66A2, ADGRF1, FRAS1, RAPGEF1, ARHGEF11, MCUB, CRYBB3, ADARB1, CLDN5, LACTBL1, MRPS11, CARD10, PGK1, S100A11, ZCCHC4, METTL15, LRGUK, IZUMO2, ANO5, CMTM2, PLA2G12A, ZFP41, CDH7, A2ML1, SATB2, PPRC1, DYNLRB1, PUM2, CCDC60, VAC14, C10orf105, ZCWPW2, CSNK2A3, NOL4L, VEGFA, GALNT17, LRFN5, ACIN1, LMNTD1, PFKFB3, CERKL, RAP1GDS1, NAT10, F12, MSS51, DCX, SLC18A1, GADD45G, MAP2, PRKAG2, PIPOX, AFAP1L2, PAPSS1, PCSK6, PPP1R12B, MEOX2, ANK3, PSAP, ATL2, PLPP1, KLF4, COX8A, SOD3, NANOS1, CIMIP6, MGAT5, CPA5, MTRF1, GALNT14, CRYAA, ZBTB43, CMTR1, FOXN3, B3GLCT, VCL, TSPAN11, ICOS, FOXP1, TEX26, RPL27, DMAC1, SMG1, CD2, RAP2B, TOX3, SLF2, MEF2A, ARL6IP5, POFUT3, CDH22, FAM153A, FBN3, RNASE7, PSAT1, PPARGC1A, GSAP, PROM1, MED9, CTNNBL1, PREX1, MAP3K4, EMC4, RERE, CXCR4, FAM240A, PLAU, HECTD2, KCNC1, SLC4A3, FOXS1, KCTD2, MEOX1, EYA2, NTF3, C14orf132, KCNIP1, DAAM1, ADRA2C, ZNF609, SETD5, LPAR1, GSN, TOM1L2, LIMCH1, LBH, DDX10, ADGRB2, GCOM1, ZFAND6, FAM81A, GATM, OR14A2, BDH1, UTRN, SMIM20, PAX8, MPPED2, SLC45A1, SPATA32, WIPF3, CUZD1, TP53AIP1, CCSER1, ALX4, UBR4, BUB1B, GPX7, CNTNAP5, DMRT3, RRAGD, APBA1, ETV5, PKN2, ST6GALNAC3, TMC1, HRCT1, FGF6, THSD4, GPR135, FYN, SULF2, CD247, HTRA4, TIMP4, CKMT2, RASGRP3, GCA, IGFBP5, HSPB1, CAMK2G, NSUN2, COL8A1, SEC24B, SCNN1B, CIDEC, CEACAM21, EXTL3, ZHX2, TXN, PCP4, SLC4A1, CIMIP1, WASF2, EEF2KMT, EPB41L4B, CIBAR2, TIPE1, LDLRAP1, DDAH1, TMEM119, NXPH2, DUSP6, RXRG, NAALADL2, MTMR14, PTPRJ, CAMTA1, CCND3, DAP, KBTBD4, FBXO11, EDIL3, CPQ, ARL8B, TFCP2L1, GAS1, LRIG1, PEX14, SEPTIN9, ITIH5, PSEN2, CDC14B, PMP22, SCML4, ARFGAP2, ZFP36L2, ZNF462, DNAH17, TMCC3, KICS2, E2F2, SSU72, PIH1D1, TK2, NSFL1C, ROBO1, SASH1, YWHAQ, FAM107A, RAB20, LGALSL, C4orf17, KIAA0232, STX11, KAT2B, PTF1A, BTRC, TBX3, LFNG, NOP10, SIAH3, DIO2, ZAR1L, IRAK1BP1, SLC7A1, TBX15, HTR1F, TM9SF4, SLC26A9, PLAC1, BMP10, ARID5B, SF3B5, FGGY, HTRA3, HS6ST2, GJA10, NELL2, PLXNC1, SPATA12, ACVR1, ACTN1, ARRB1, TOX2, RCN1, FREM1, ITGB5, SELENOS, EFCAB8, FTCDNL1, SLC13A3, C5orf63, LRIT3, CD9, MAP10, STRIP2, PIGL, ACOX3, CCDC102B, LRCH1, PRRX1, DOCK8, GMPR, PLA2G5, PPP1R16B, CDH3, ARHGAP42, MACIR, PPFIA4, PRR5L, PTPRR, MYOF, ESM1, TAGLN3, HEXB, CACNA2D1, IER2, ARSB, GPR31, NAA11, RPL22L1, ST8SIA2, ACVR2A, ABCC4, BMP5, CSTF2T, ERC2, FOXD4, SACS, STMN1, AIM2, SLC35D4, SGCE, MYBPHL, PALMD, TET2, DNAJB12, STEAP1B, TREM2, SNX9, SDK2, CSNK1G3, RINL, CFLAR, TLE3, PPM1L, NHLH1, ATP6V0E2, ZNG1B, RASL11B, CRACD, ERICH1, AOAH, VLDLR, GADL1, PREP, FAM151B, MYRFL, CNOT6L, SPTLC1, MTCL2, NCALD, GRIN1, ESYT3, KBTBD8, SUSD1, ALCAM, CHI3L2, CPN1, HSP90AB1, ZMIZ1, ATAD2B, ACTA1, DACT1, INO80D, PYGO1, SPON2, TSN, NRP1, SPATA31H1, VASH2, NOSIP, EMC9, MAP3K14, ORC5, TEK, SECTM1, LPCAT2, SCARB2, ABCB5, CTNNA1, GSX1, XRN1, DDX1, NOTCH2NLR, SLC8A1, ASB7, OR2S2, VAPA, SLC7A7, FRMD4B, TANGO6, MYH3, KREMEN1, TPST1, SSH1, YPEL1, SPTBN5, CAVIN3, PHF12, STX16, GRHL3, FOXF1, DPP10, ABI3BP, TRAF3IP2, SCFD2, FRG2B, CCND2, TLE1, CXXC5, FKBP1A, ACTL7B, BTD, BCR, EGLN3, DAB2IP, EEF1A1, RYBP, NARS2, ABCC3, STUM, TMSB10, ARHGAP26, KIF26A, RAB30, VGLL2, MTHFD2L, ITGB1BP1, FER1L6, FZD1, IL20RB, MTURN, GALNT18, RCAN1, ADAM12, FOSL2, ZDHHC7, UNC5B, GRAMD2B, LRATD1, EPHB3, MBP, ABLIM1, RHEBL1, WDR41, SNAI1, SOST, CST7, PPP1R21, LARGE1, BCL2, HERC2, GSR, COL9A1, MAD2L1BP, EFHC1, KIF25, RPUSD4, MYH9, RUMY4, LRTM1, BCOR, ABTB2, BORCS7, DMRTA2, MAP6, ZFHX3, SSTR5, DNAJC5B, TULP4, PLAC8, SPATA6, CDH4, TMEM181, GDNF, YJU2B, CALD1, EN2, RHOH, MAGEF1, LRRC71, ITGB1, MTSS1, SPRY3, MAP3K7CL, ENGASE, SMARCD3, HRH1, SNX8, LUZP2, PDE9A, LRRFIP1, TRAM2, KLHL13, BUB3, LMO7, ACSBG1, RASSF4, ADRM1, MYO18A, CEP164, HEXD, BPI, PRICKLE2, PEPD, VIPR2, WWTR1, MATCAP2, SFRP4, CLNK, IL1RAP, GLDC, POU1F1, GREB1, RAB22A, XIRP2, CABP7, ARHGAP40, ADAM19, HNRNPL, VTCN1, ARL14EP, DISP1, AKIRIN2, CDH26, TFAP2B, NFIX, HAS2, MAN1C1, SLN, CEP295NL, DRC9, NHSL3, COPRS, SCHIP1, NTRK3, PDE4D, KHDRBS3, RIMS4, FGFR4, PRRC2B, HIVEP2, MYLK4, TIMP3, ZNF648, TMEFF2, TSEN2, LRRC17, NEK6, TOGARAM2, FOXN2, PLAAT5, CHL1, KDM6B, SMAD3, MED27, NPY4R2, ST7, UBE3A, TCP11, THEMIS2, NRP2, CHST2, GTF3A, SYTL3, CLCN5, PCDHGC5, KIAA1614, REEP1, RPRD1B, PLEKHA6, GSDME, TEX47, RPL7L1, SNN, NGDN, CHRNA6, ZNF408, CYP17A1, CAVIN4, IFNG, MYL12B, TWIST1, CNN3, KLF13, ROR1, ZBP1, DRD2, ABHD2, IMPA2, RPL32, PAX2, CLK4, TMC3, OR4D9, MRPS18C, BAGE, ASS1, TGFBR2, ADAMTSL1, GHSR, UBR2, SSR3, CKMT1B, SLC38A4, MLN, MYO10, SDC2, FCN2, COL26A1, KANK4, PRMT2IP, ABTB1, SLC1A2, COX4I2, DRD1, C1orf52, ARID1B, HUNK, ATP2A3, SHCBP1, CCDC80, CA11, RPLP1, ARRDC3, KLK4, XPNPEP1, STOML3, OLIG1, CAMSAP1, ECE1, COG2, FMN1, DYNC1I1, PCDH17, RNF186, AICDA, BMPER, GNL3L, ARHGAP35, MDFI, RHBDD1, MCTP1, TMEM177, KCTD14, LGI1, PSD3, NR2E3, ARPP21, MTNR1B, MMP20, KIAA1755, TMEM120B, TMEM35B, EPHA7, CMKLR2, TCHP, CTNNAL1, TMEM217, KDR, SPATS1, GALNT15, CNTN6, STARD3NL, ID1, ERC1, NUP210, EMP1, TRPM2, AKR1E2, DGKZ, LAPTM4A, LINGO2, CYP39A1, HS3ST5, FGFR2, MYBPH, REST, HLF, MTRR, CRBN, AGBL1, GVQW3, TSPAN3, CBY2, EEF2K, MARVELD3, CELF2, PLXNA2, PRKG2, DNAH5, SOBP, ASB18, TBC1D16, PLEKHF1, CD58, AKTIP, CSF1, LRRC47, SMARCA2, SLX4IP, MMADHC, SLC1A3, ETV1, CEP41, MACF1, TRIL, FRMD3, MICU2, RHOB, ATP5PF, AHNAK, ARHGEF7, FAM229B, FAM3D, SPTAN1, SUMF1, ADAMTS17, VWA5B1, NIPAL3, WDR44, ITGA4, LNPEP, ATP2B1, POP4, CTLA4, LIPG, KANK1, TMEM40, RFX8, STT3B, PCDH8, SEMA6B, AMPD3, SLC22A8, LMNB1, SAMD5, PIK3R1, TYRO3, MYCBP2, STAB2, DGKB, PRR18, STARD13, RTN4, CCDC192, DUSP4, NEURL3, ERG28, RASEF, FSIP1, ABHD10, MAP4K4, ZNF718, TGFB2, C1QL1, STBD1, LRRC58, SLC44A1, DNAJB6, SEPSECS, GPR139, ZNF775, BCL11B, ADAM28, MYOG, BCAN, NFIB, FHDC1, B4GALNT3, MRGPRD, SP4, CYRIA, NRXN3, NAV2, SPATA31A1, SLC25A18, CABLES1, CNOT12, SPAAR, IL4R, PPCDC, AACS, TET1, ARHGEF6, NOPCHAP1, FGF18, EML4, EXTL1, CD82, SS18, STEAP3, CDC50B, GPRC5B, NPY, HS3ST3A1, GP6, TRIM8, MICAL2, EIF2B3, ABLIM2, ADAMTS5, SLC2A10, TXK, SEC31A, INVS, PEMT, STAC3, ZNF717, TPTE, IGFL3, PRRT1B, SPRED2, CCDC200, VAV3, KIF17, TP53I3, SOX7, ZNRF2, UBXN4, ADORA2B, NBPF10, MYO18B, FBXO15, LRRC75A, ERVW-1, CTTNBP2NL, IL17RD, MEF2D, DAPK1, RFPL4B, DMRT2, PDGFC, EPHA3, LTBP1, SYN2, AKAP6, PRSS55, LRRFIP2, CHST8, FNDC3B, MYCL, EFR3B, STOM, CCNI, ZNF536, DNAJB9, BCHE, PFN2, MB, PLEKHG1, CDH11, OR4N4, BNIP1, ANKRD13A, SYNJ2, KIT, VASH1, PARP11, AKAP13, ACOT11, EDN3, COX7A2L, PALM2AKAP2, TTI1, MPDZ, SHQ1, USP29, ETV4, PDZRN3, NKX2-6, BMF, CHN2, PCCB, ARHGAP25, ECT2, EPAS1, UBE3D, SLC38A1, FOS, DDX50, ATP6V1B2, TENM4, TMEM131L, WDR11, KCNN3, CYRIB, ZNF277, MYH7, FAM20A, PSMB7, PBX1, CDC42EP3, MTNR1A, N4BP3, RASA3, KCNG2, SLC22A3, PRF1, PTGR1, TLL2, ARHGAP8, MGA, RYR3, RAB14, FGF1, LHFPL7, SDC3, WBP1L, SSUH2, MTCL1, PURB, PEX39, PITX3, BACH2, EXOC1L, SEPTIN11, JAKMIP2, PPFIBP1, SULT1C4, SEMA6A, BCAT1, E2F6, RUNX2, CCNY, EIF5A2, TAB2, SPSB4, NR2F2, EDN2, RALGPS1, PHC2, GARIN4, PLD5, TDRD15, SPINT2, RPL24, CLIC5, C11orf87, RAB29, ID3, AOPEP, IRS1, GK2, MAPKAP1, MEGF10, COLQ, DLG1, FOXK2, RNF217, ZNF770, ST3GAL4, TCHH, TGFBR3, SIPA1L1, MIDEAS, MRAP, PEX2, PAX7, CD28, CCNG2, IFNGR1, RGL1, ELF1, RBFOX2, PARD3, BMERB1, AGR3, NPTX2, PPWD1, A4GNT, ENTPD2, ERCC4, TMEM178A, B3GNT5, NOP16, PHYKPL, WWOX, C1orf105, TGFBR1, GJD2, RAPGEF5, PI4KB, SACK1C, SLC34A2, MFHAS1, MTHFD1L, ABAT, MRPS18A, IGFBP3, NUCKS1, GAD2, ROBO2, SELENOK, PDE4DIP, ARHGAP24, RGS3, PGM1, CASD1, RASSF10, KDM8, PRUNE2, OTUD7A, DBI, ITGA1, DAB1, HDAC7, OR51T1, COLGALT1, SYK, CHD7, INKA2, TDG, GPR88, ADCY9, CD96, EPDR1, TFG, LIN52, GPAT3, GHRH, RALGAPA2, UBE2G2, SLC47A1, ANO6, COL25A1, SNTB1, ZNF280B, COL1A2
Column: elife-54993-fig4-data1.xlsx-Fig_4A_and_C-Unnamed_5
Caption: and SE-mediated oncogenesis. The overlap between P3F and CHD4/NuRD ChIP-seq signal (Figure 4A and **Figure 4—source data 1**)  PAX3-FOXO1 and CHD4/NuRD co-occupancy at enhancers and SEs

Genes (620): KATNIP, MYOD1, NSFL1C, ZNF521, C1QTNF2, DDX1, ST3GAL4, ERICH1, TRAK1, PMP22, STRA6, BABAM2, PALLD, EXT2, EXOC3, AOPEP, DNAJC15, UBXN2B, ITPK1, SPTSSA, HEYL, PGS1, ARHGAP29, ATOH8, AHNAK, VPS37B, IGDCC4, BTD, SOX9, PON2, TBC1D16, ATF3, S100A2, HDAC5, CDC25B, WDR25, DHX32, HSPG2, PPM1F, MRPL23, ISCA2, MYCN, APBB2, RAF1, MAGEF1, SEL1L3, PDGFC, TTI1, PLAT, MET, EPHA2, ZNF618, LTO1, NAV1, ZIM2, INKA2, ELP1, CDYL, CDK5RAP3, ARHGAP26, ARRB1, PIM1, FAM204A, ACTN4, PMEPA1, PRDM12, ANKRD18A, IRS1, FSCN1, SETBP1, MXRA7, DENND2B, SUSD1, GLIPR2, FOXF1, NFATC1, CD9, IRX2, DMRT2, PLEKHA5, CASZ1, PREX1, CDON, RAPH1, VAV3, LRRFIP1, NXT1, PAX3, PLD3, SYPL1, SPEN, NCOR2, RALGDS, DCAKD, AHDC1, CCDC171, TOB1, CREBBP, FOXO1, FANCC, NHLRC3, COBL, FBXL7, PTS, PDE4DIP, SASH1, ARL3, ALDH3A2, SLC35B1, CPA5, PPARA, OGDH, SLC29A1, LAMB3, ERRFI1, WDR1, GTF2IRD1, DIAPH1, ZFP36L1, CAV3, SNX9, MDFI, POMT2, NAT14, MAN1C1, BCAR3, POU4F1, CCDC3, PLEC, ATP5F1E, BCL11B, CXXC5, PITPNM3, DAG1, PRKAR1B, JOSD2, ALDH1B1, ENC1, WEE1, SULF2, ABL1, AXIN2, NHEJ1, CDC5L, LOXL2, C1QTNF1, SLC24A3, JPH2, PTCD2, NFIX, ATP8B4, RALY, SORCS1, TNS3, SHB, DARS1, PKM, PKDCC, ADAMTS5, DCX, PHC2, SGTA, PABIR2, ANKS6, MN1, GBF1, LMO4, ABAT, SAMD4A, UBE2J1, SCUBE1, MYMK, PSD3, TRIM45, SMARCE1, RGS3, NCAM1, PNMA8A, SLC15A4, RBM38, ACOT7, POFUT2, SH3BGR, DMPK, MYH9, LEMD3, APLF, ETV5, LMCD1, KIAA1614, UGCG, CDCA7, SPIN1, OLIG2, C1orf198, SLC46A3, CASTOR1, CHD7, MRTFA, PEDS1, RNF138, ADRA2C, MARCKSL1, KCNS3, GSK3A, MSRB3, ACTC1, HS1BP3, AUTS2, TNFAIP3, OLFML2B, LARGE1, FAM89A, RUSC2, SERTAD3, BCL2L1, PEF1, MED27, MSI2, TLN2, TBC1D2B, CAPN2, SIRT2, SLC38A1, CDH4, SPECC1, JARID2, PRKAG2, KCNMA1, PIPOX, STARD13, RCAN3, WDFY2, STC2, DYRK2, SCARB1, REV3L, CAMTA1, R3HDM2, KLHL29, LFNG, HNRNPA3, IL17RD, MSX2, VAC14, ECI2, KCNMB4, ZZZ3, TRMT44, CORO1C, SFSWAP, ZNF70, SNX19, ASB13, BCOR, ATF7IP, PCSK6, TMEM81, SSH1, PLXNA2, ZFP36L2, RARA, ABLIM1, FZD8, ATG2B, CTBP2, DCLK1, RAD18, PTPA, SDC3, VGLL4, MTA3, U2AF1, IDH3A, SYNDIG1, PDLIM3, PRKCA, DNMT3A, LMF1, CABLES1, STXBP5, RBM20, ACSL3, EYA2, MYT1L, TGIF1, PITX2, KRT80, TMTC1, CYRIA, RAB3IP, KIAA1217, ITSN2, ZMIZ2, TRAM2, PKNOX2, HDHD5, TLE1, ENAH, ANXA2, ADAMTS14, ASS1, RALGAPB, ELMO1, DYNLRB1, THSD4, TPPP3, BOD1, IRF2BPL, TGOLN2, WARS2, POLR3GL, SCYL1, FAM53B, WASF3, OAT, RMI1, IGFBPL1, BTRC, ACOX3, GNAZ, VASH2, GPHN, RAD51B, DOCK1, MTUS2, RPL3, CD82, STX8, SUDS3, SPICE1, NCSTN, PHLDB2, LOXL1, NFIB, PGF, CNOT2, CASQ2, TBC1D14, BCL11A, FGGY, LMBRD1, BMF, C7orf25, SCMH1, RPTOR, RHEBL1, SPSB4, ADAM19, KLF10, MAF, MFSD2A, COPZ1, ITGB5, ZNF644, EVC2, WSCD1, CA11, SNAI2, NSMCE1, IER5, ALDH4A1, MEOX1, MAP3K14, TRAPPC3, TANGO6, POR, MCL1, IRF2BP2, HSPB1, ADAM10, ARHGEF2, NCKAP5L, WNK1, ASB7, SPDL1, MIDEAS, MED9, PTPRU, PSMB3, TNRC18, GAS1, CBLB, CHSY1, ZCCHC9, SUGT1, ARHGAP12, MEX3B, ZBTB17, PTPN12, TBL1XR1, MED25, ZEB2, CHD2, THADA, ZNF264, ST3GAL5, GCNT1, ZNF217, ZNRF2, SPARC, HECTD2, KANK4, HM13, FAM107A, ANTXR1, SIK1, CNKSR3, PRKAR1A, DNAJB6, ALDH1A3, NSMAF, WBP1L, IGF2BP3, PCBP1, APMAP, NPTX2, BMP7, POLA2, NANOS1, CDK6, LHFPL2, ZMIZ1, PNMA2, LIMD1, MRPL43, PODXL, TSC22D2, KLF4, PROX1, SPATA13, KLF9, CELF2, CDK2AP1, PTGFRN, MYH14, HPCAL1, CSRP1, SMARCD3, TMEM177, MACF1, PCIF1, ANK1, LRP5, GATAD2A, TNC, ITPKB, TMEM131L, JUN, ZEB1, SIX1, FAM174B, SYNE3, MICAL3, SLC38A6, CCND2, ADAMTS1, HMGA2, CRYBB2, NOG, DAPK1, HELB, MB21D2, HIF1A, ID3, TSPAN9, SUFU, TXNRD2, LRIG1, ZNF787, TIMP2, RHOQ, MTHFSD, TRIM62, PXDN, TTC28, NRP2, TMEM51, SCFD2, TRIO, EYA1, CLIP4, RTF2, WASF2, RPL27A, CDH13, SLC38A10, MYO18B, FAM81A, ROBO1, MPPED2, SPOP, ABCC1, PHF12, SPATA6, PPP1R3D, KIT, HPRT1, RHOB, SOX8, CCDC34, TCF7L2, PSMD6, NUFIP1, RGS16, C19orf53, KCND3, FRMPD1, CUEDC1, GADD45A, RRP15, TEAD4, LDLRAD3, SPATS2L, FOXN3, FGFR1, IL4R, DDX27, PDZRN3, NKAIN1, AFAP1, TBX15, CCND3, MCFD2, LEPROTL1, FGF8, SIX2, QKI, KREMEN1, OPA1, RAPGEF1, ALOX5AP, CHST8, LMNA, CLEC16A, NOP56, SDK2, SMAD3, TVP23C, VIPR2, RBFOX1, UST, EFNA5, YEATS2, OLFML2A, PKP1, SRP9, ADCY9, RIN2, PARD6B, TSHZ3, CEP41, LIMK1, GPR107, VGLL3, BCL2, PUS7, GIT2, TYW5, KHDRBS1, ADAMTS15, AZIN1, GPC1, STAG1, DCPS, HDAC2, NAV2, CCNG2, SSU72, MAT2A, PFN2, SLC35G2, SLC7A7, FRG2B, FGFR4, RER1, POPDC3, NES, TXN2, B4GALT5, CDC42EP3, TBCD, SLC38A9, UQCC4, GCFC2, PURB, MYO18A, HCFC2, POFUT3, MTCL2, AMIGO1, RBP1, IGFBP5, NLGN1, GATAD1, FN1, TENM4, MYOG, MGLL, PXDC1, GRK3, BAHCC1, SLC2A1, SGCA, PSRC1, FZD2, CUX1, FHL3, RGPD5, EHD1, AP3B1, AGAP1, ZNF536, PXN, NEK6, STX16, KCNN3, CCNI, NF2, NR2F2
Column: elife-54993-fig4-data1.xlsx-Fig_4E-Unnamed_3
Caption: and SE-mediated oncogenesis. The overlap between P3F and CHD4/NuRD ChIP-seq signal (Figure 4A and **Figure 4—source data 1**)  PAX3-FOXO1 and CHD4/NuRD co-occupancy at enhancers and SEs

Genes (972): OPTN, CLCN3, EMP3, PGAP3, MITF, ILRUN, DNAJB5, RBMS3, ZNF439, SLC35E2B, SRGAP2, FAM13A, WFDC1, NXPH4, UBE3B, TFEB, SV2A, CHAC2, ABHD16A, TRIM65, NEU1, PDZRN4, CDKN1B, SRRM3, STK17B, C4orf46, LASP1, EYA2, CRISPLD2, TIPE1, RPL35, EPB41L2, MAP2, GLCCI1, MYBPC2, RTL9, RAB39B, ZNF484, C4orf33, TENM3, OPHN1, ENTPD7, CREB3L2, SPRING1, EPB41L4B, CLSTN2, SEMA3A, DIS3L, PTMA, TP53BP2, C12orf60, CPD, HEATR5B, COL5A1, ALDH1B1, CDH19, PNMA2, MYBPC1, UTP18, MAPK1, CDK6, BRD3, LGR4, NEDD4L, ZRANB3, GTF2H5, PRKAA2, C13orf46, CDS2, PUS7, DAPK1, TMEM63A, ATP6V0E1, FNDC3A, PWWP3B, STRA6, CAP1, TCF4, PTPRT, PRELID3A, CDKL1, PCDHB12, SHISAL1, IER5L, ZMYND19, ANKMY2, TBCK, ZNF727, PCDH15, PCDH10, CETN2, SLC35G2, SYT11, MAGEA3, MATK, FRG2, COG7, CLTC, NCS1, SLC2A3, FOXF2, CAMK2D, ITGA7, ITFG1, CCDC92, A2M, EMP1, C12orf75, ARMCX2, ATF5, CPQ, CENPVL2, RFTN1, ITGB3BP, COL16A1, ENG, DNAJC3, MACROD2, TLCD4-RWDD3, TDO2, GPRIN1, MTMR7, KCNG4, NAP1L3, ELN, SSTR5, MGAT5B, GPR78, APOL5, PLEKHB2, MUSK, DCHS1, ATP10D, ASXL2, TAP1, CCDC90B, GRK3, TOM1L2, CPS1, SNAPC4, MYLK3, USP53, TBC1D28, SYNPO2, LAMA5, NKAIN1, SMAP2, MSANTD3, PSMG1, RNF138, RPAP1, PDE5A, DAPK3, PLXDC1, POLE3, LTBP1, ATP13A3, SKOR1, UGT2B4, SBK2, TRIM58, MBOAT1, REEP1, PKHD1, CCDC78, ATXN1, EFNA2, FAM167A, CHN1, APPL2, EPHA5, ARHGAP8, DDIAS, MID1IP1, EFHD2, MDGA2, CELSR3, HDAC9, RASD1, TMEM200A, NPAS2, SINHCAF, TSC22D4, LRRC17, BEND4, APOBEC2, LASP1NB, SPATA9, HERC3, CC2D1B, JAG2, SH3RF3, SMAD3, ABCA3, BFAR, SH3BP5, PSMG2, SYT3, RGMA, TPPP, HEBP2, OR14K1, SLC17A5, TMEM119, COL4A4, LYNX1-SLURP2, PHF21B, MAPKBP1, TP63, PDK3, LUM, LRRC3, ACHE, LONRF1, CSMD2, UCK2, IFIT1, KBTBD2, EEF1A2, ZNF776, ZHX2, C6orf15, TNNC2, DNMT3A, UMAD1, SERPINB6, DNAJC10, MT-CO3, S1PR3, CD302, EFEMP2, DDB2, FAM234B, ZNF260, TOB2, CAAP1, FOXO4, CSRNP3, ZBTB7B, FXYD6-FXYD2, FLVCR2, ABCC1, FBLIM1, TCEA3, GJB2, GRM7, SLAIN1, HYCC1, SLC1A3, NR2F6, JPT2, ITPR1, ZEB1, PTPA, PDE12, TRAPPC9, PNO1, INTS14, ISOC1, TPST2, C2CD2L, ALCAM, EPHA6, CTR9, VDAC1, MCIDAS, PLXNB3, FRRS1, GRK4, MELTF, TMEM171, FMNL2, AGL, GTF3C4, SLC25A15, PIK3R2, TESK1, GRINA, OAF, ADAMTSL5, MCAM, SSBP2, MMP2, ZC2HC1A, RGS7, SYDE1, GALC, AXIN2, RHBDL3, SLC25A53, PPP1R12B, LAPTM4A, OIP5, FTO, ASPH, KAT2B, IMPG1, ADCY5, DYNLRB1, KIRREL1, AHR, BACE1, ZNF365, TMEM240, ZDHHC4, CMTM6, DPYSL2, CAV3, ABTB3, CMTM3, P3H2, ATP8B4, PEAK1, SUSD6, MYOF, HAVCR2, PARP4, MGST2, TRIM21, WDR44, PSMB2, AK9, CSRP1, GPER1, SGPL1, ZSWIM3, LTK, PLAGL1, HAP1, TRIM5, MLXIP, FRMPD1, ADGB, SESN3, GALNT18, ABCC9, FOXN3, VPS72, EPS8, EGF, UQCC1, MBLAC2, MAP3K9, KCTD20, IST1, ANKRD50, SNCA, VRK2, SORBS1, PLPP4, ADAM28, CPZ, FLG, UBASH3B, FAM229B, ST3GAL6, AHDC1, PCYOX1, B4GALT6, MYOM3, KIF3B, FOXF1, CENPVL3, PEX5, LPAR4, SEPTIN8, GOLM1, ZDHHC15, SLC35F2, ANXA1, ZNF772, TPP1, WDR1, KANSL1L, RHOBTB2, DCTD, CCDC126, AXL, ADAR, COPS7A, SH3BGRL3, PTBP3, DYNLT1, FZD4, SPAG6, NEFL, TGOLN2, CASP3, MCUB, CCM2, FZD10, TIMM10B, TNFRSF19, OR6F1, RCAN3, PPP1R21, PER3, TMBIM6, FRG2B, IGSF9, C6, LY6E, CXXC5, CCDC186, GINS4, CELSR1, THSD7A, MICALL2, NNT, PCCA, TRDMT1, KLF12, LAPTM5, FCHSD2, SYT1, NKAIN4, BCORL1, GPR39, TTC28, TSPAN9, GALK2, ALG2, PDGFD, CHSY1, PER2, CHST2, NLGN4X, INPP4A, PPFIBP2, MAPRE3, FAM153A, SPIN2B, FRMD4B, RAPGEF1, HR, AP4S1, CACNA1G, STK35, ARL4C, TMC7, ZNF629, KLHL11, ZNF304, ITGA1, GPR155, MGP, FAM124A, APAF1, SULT1A1, MTSS1, HIC2, AP3M2, CCNYL1, ZBTB22, GAS1, LRIF1, SGCG, MARCHF9, KIFC3, ERLIN2, TNIK, MAN2A2, FRAS1, MRLN, NDUFB6, EFR3B, RNF180, GPC4, SH2B3, C9orf40, GNS, MB21D2, PNP, MTX1, DHCR7, BLZF1, TFAP2A, PITPNM2, TRPV4, OLFM1, SPRY4, RCC2, FXYD6, COL1A1, PLXNA3, ANKRD31, SDCBP, APOE, DACT1, MTUS2, MAGEA2B, SCARB1, TRIM55, SAR1B, MDGA1, DYSF, EMID1, SPOCD1, PHC3, PCDH9, TAP2, SORBS3, NRP2, CIMAP3, PGM2L1, RSPO2, RESF1, CSTB, IL4R, ERBB4, BBS9, MKNK1, CDH11, ZPR1, PALMD, UBL7, SSBP3, KBTBD12, WFS1, ARNT2, HSPB8, DNAJB14, SYCP2, SLC71A1, IGFBP2, ACVR2B, CLVS2, SLITRK5, ACAD8, PPP2R3A, DOCK3, MYPN, DDX21, THG1L, TMEM132D, CEP350, HGSNAT, C6orf120, SLC24A4, CDKN2B, LAMB2, TMEM217, CASP8, DOCK8, KIAA0408, TSPO, MBP, AAGAB, DCBLD2, KLHL7, ACER2, CDK18, ADAMTS2, LIMA1, ITPKA, SHISA6, TACR3, RFK, MMP16, HIVEP2, FAT4, TESC, EYA1, ZNF17, KANK1, CD55, CTNND2, AK3, LHFPL6, FGF21, B4GALNT4, C1orf94, KATNAL2, ATG12, TAGLN3, CBR4, NSMCE2, PDCD2, WTIP, NUP43, DRC8, ZFHX4, CNDP2, ADPRHL1, CHD9, LHX4, ATF3, LOXL3, STX7, PLPP7, AMPD1, SRGAP2B, ELFN1, MYORG, PPP2R2C, ZDHHC23, SLC9A7, ADAMTSL2, ATG2B, LGMN, LGALS3BP, TTYH2, GLI2, LMO2, SORD, ALK, SMPDL3A, SSH1, MRRF, IFI44, ITGA6, SLC75A1, ZIC4, CNTN1, UHMK1, SNX15, FHOD1, TSPAN17, DUSP8, SDC4, MYL1, FAM3C, LRCH1, PRR5-ARHGAP8, ACBD5, TMED8, SPR, RBM11, EXOSC1, CD59, PLXND1, TMEM177, EPHB3, IMPA1, ZDHHC11B, SYT17, FMO4, COL19A1, RAB32, CACNB2, HLA-A, RDH10, CUTC, PTPRA, LANCL1, ABCD2, CDH3, PRMT6, STATH, TTN, LIFR, NDST4, SCUBE1, ID2, CSNK1G1, CNOT11, CDC50A, KAZN, PCDHB8, USP46, ADGRF5, KCNJ11, PLXNA4, PIGN, PDE10A, NEK1, GLO1, PCLO, TRIM2, SRSF9, HADH, ATP1B1, LZTS3, TLCD4, AIG1, MME, PTPN9, SLC4A8, SRD5A3, FAM111A, PTGIS, SEMA4F, DNAH14, UNC80, MAGEA6, EFNB1, CFAP97, AP5B1, HCN4, MAGEA11, MAP3K7, KIDINS220, PDGFRB, SRGAP2C, PLPPR3, TMT1A, FN1, GTF3A, GDF6, OTUD3, PAFAH2, TEF, FCRLB, G3BP2, SAMHD1, PSAP, FUT3, EGR3, FAT3, TSC22D3, DMRT2, CDC37, NCEH1, HSPA4L, GRIK1, SHANK3, GRIN2D, RNF14, SMARCE1, KLF10, VANGL1, IDH1, AAMDC, SEPHS1, RNF2, SMAD1, CTXN1, METTL26, RIMBP2, CCDC102B, PREX1, SCN4A, COX7C, UGT3A1, UST, GALM, RAP1B, ASB1, GDF10, MAP3K13, APBA1, MTUS1, SPOCK2, SDC1, HES7, BRI3BP, RCC1, ADAMTS1, TMEM45A, PRICKLE2, IFFO1, VIPR1, HELB, SLC19A1, PARP1, ELL2, MED29, GTF2A1, APBA2, NAF1, RHOBTB1, HS1BP3, CCKBR, CHCHD6, TNNT1, FAXC, AGA, PITX1, MAN1C1, MYO10, GAB2, SLCO6A1, PLK2, ETV1, GPR27, KIAA0513, FRMD6, ZNF385A, KANK4, FAM174A, THUMPD2, NR1H3, NDUFB11, THEMIS2, NECAB2, PEX11B, OR14A2, ODAD2, TEK, TULP3, SRL, IFI44L, GSN, MGAT4B, CNR1, FUT5, IL1RAPL2, PYGM, REPS2, INPP5A, MYH8, PGGHG, SFMBT2, ME2, GRK6, LDAH, FBXO48, FLNB, SLC35D1, SH3TC2, CYFIP1, LRATD1, GFM2, HSPB2, MFAP4, SDCCAG8, VPS53, FYCO1, ANKRD1, INSR, VCAN, TAOK3, DACT3, CD47, SAMD12, PFKL, CHST9, NECAP1, RNF44, CDKN1C, TMCC1, ST8SIA1, SLC71A2, PRNP, TYRO3, MIDN, CD36, INPP5E, FAM222B, AEBP1, RNF20, CCDC80, IMPA2, AP1M1, SSU72, KCNN3, ADAMTS3, NFIA, MSANTD3-TMEFF1, GADD45B, NRK, CS, PLEKHB1, FBXO9, EPAS1, IL17B, ARHGEF3, GIT1, ZNF286A, VEGFB, STUM, DUSP19, CECR2, F2R, PAQR6, LY96, MLLT3, GAREM1, CEND1, BCL2L1, ZFPM2, CTDSPL, CHCHD7, GABRQ, EBF3, FGFR3, CDH23, NFASC, CDC42, CDC25B, WLS, TNS2, APC2, RHEBL1, TMEM100, TBCD, SSUH2, IQGAP2, PLOD2, MEDAG, ATXN7L2, POLR3G, SKAP2, AMPD3, PPP1R14C, NLGN2, CPXM1, ZNF300, SEMA6C, ADAMTS4, ADAM17, LGALS8, GATA6, IL1RAP, MUL1, MDFIC, COG5, NPTX2, FKBP4, ANK1, ASMTL, RGS19, GPAT3, GNG11, ANO5, PLD1, CHD1L, WNK3, SURF6, ZNF805, TBPL1, NDUFAF1, ALDH5A1, SH2D3C, CHST10, ARMCX3, SIPA1L2, CCDC127, GATA4, TRANK1, FJX1, ACOT9, PDLIM5, YPEL5, CHRNA9, ZFP36, BCL9L, GDF11, SKP2, OR2W3, DNAJC1, GNAQ, DOP1B, H4C13, CBFB, GASK1B, SPTBN5, ASPNAT, HYCC2, TPM4, CATSPERG, ANKRD13A, STMN3, TMEM65, SLC6A8, RPL7A, CDKN1A, CRACR2A, TRPM8, CD248, PHLDA1, MAGEA2, NAP1L5, TMEM156, BMP7, MAML2, IGF2BP3, SLC13A3, ARID4A, SRPX2, ATP9A, RBPJ
Column: elife-54993-fig5-data1.xlsx-Fig_5_C_and_D-CHD4_and_PAX3-FOXO1_co-regulated_target_genes
Caption: co-upregulated upon CHD4 or P3F depletion and 449 were co-downregulated, Figure 5C and D, **Figure 5—source data 1**  CHD4 and PAX3-FOXO1 co-regulated target genes

Paper: PMC7438112
